Paper: PMC10724275 (part 1 of 2)
Gene lists read by software from the paper's tables and supplementary files (Rummagene). Names were converted to human gene symbols, whatever the organism studied; row order is not kept.

Column: 41467_2023_44130_MOESM3_ESM.xlsx-Supplementary_Data_1-Unnamed_1
Caption: expression we performed RNA-seq followed by gene set enrichment analysis (GSEA) on RD and JR**1**  Supplementary Data 1–2
Genes (421): TSPEAR, SLC7A7, MTSS1, NAT2, CDH7, CCDC28B, DHRS7, KRTAP2-3, PGA4, CYB5R1, SESN2, STK35, CYP2E1, FAM229B, UNC5D, KALRN, INHBE, MCOLN3, C14orf132, TMOD1, NMRK2, PLCXD2, TAS2R43, ARHGAP28, ANKRD1, CD300C, GPR75-ASB3, C6orf15, CRY2, SMIM5, MYORG, BLCAP, RNF224, ZNF660-ZNF197, GBP2, PTGS1, ASNS, APOBEC2, HOMER1, ANKRD22, RYR1, PYDC5, ASIC4, KDM4A, NEB, LRIF1, TCAF2, MYL1, WIPF3, RIMBP3B, EPHA2, COX7C, SNPH, LRRC14B, FGL2, SLC40A1, CD36, MC4R, CPA4, SYBU, AQP12B, VSTM2L, RRAGD, AKAP6, STX7, CDKN1A, ATP2B1, KRTAP3-1, FLVCR2, DLL1, APBA1, SBK3, MOSPD1, C1orf105, GALNT4, WHAMM, KCNF1, SAP30, PRADC1, CASZ1, ICAM5, TLR9, TXNIP, FAM222A, RSPO2, SLC33A1, SP140, SLC49A3, COMMD3-BMI1, TTC36, DCBLD1, NABP1, HSPB8, FMC1-LUC7L2, TMCC2, FCRLA, TNFSF18, HSDL1, NEURL1, ARK2C, GPR39, ANK3, FRMPD1, SPACDR, SNCB, CAMK2A, FBXL16, BCL2L11, RIMBP3, LMO7, PRR32, GREM2, TUBB3, GNG7, EPB41L4B, ATP13A3, RBM24, NEXN, NRN1L, ADAMTS14, TIMP2, MORC4, MPZL3, CHRNA1, B3GALT5, FOXD4L4, MXRA8, FBXO32, SCN1B, CCDC141, MDGA1, FAM13A, ENPP2, MYOG, NPEPL1, FAT1, MYOM2, CAV3, MYH8, GLRX5, MRAS, RAB11FIP4, LRRTM4, ENHO, VGF, DDIT4, ELAVL2, CACFD1, LY6G6D, TXLNB, HJV, STYXL2, NCEH1, IP6K3, RCAN2, MYL4, ANK2, ENDOG, LBH, WNT9A, NKAIN1, NFASC, PRCP, RNF182, JAG2, SYT16, ARHGEF3, RBKS, ADRA1B, LRCOL1, GAD1, PGBD5, MPP1, SPINT1, PLAAT1, LMOD3, SPNS2, CKM, SCO2, INTS6L, MAGEL2, KCTD12, RAB15, KDM3A, CT45A9, SYNE1, PCDHB3, PCTP, CRISPLD1, ADAMTS5, BIN1, CYP1A1, MYPN, YPEL4, BEST3, TPPP, AOC3, ABHD2, OSTM1, DOK7, CBLN2, CFAP61, FZD3, TMEM132B, STON2, LIMA1, GIMAP2, C1orf226, GDF11, A2M, RNF38, MEF2C, TNNI1, ZNF106, DNAJC12, MYOZ2, MYADML2, NEURL2, FOXD4, PMEL, XIRP1, ZNF239, SBK1, FIGN, FMN2, AKR1C3, SLC15A2, XIRP2, NPB, RGPD5, SULT4A1, IGFBPL1, ALS2CL, NPNT, SYNPO2, IPPK, GPNMB, CASS4, ADD2, DNASE1L2, ITGA6, PCDHA7, HIVEP2, EML6, SLC6A9, FOXA1, EEF1A2, PCDHA2, EAF1, SDC4, VGLL2, HSPB3, PALMD, TPBGL, OMP, FAM156A, TMEM121B, GALNT16, CXorf49B, SERPINI1, ATP6V1G2, RIMS3, CD79A, LIMS3, TNFRSF10D, FATE1, QRFP, CHSY3, ZNF439, RUNX1, DNER, DYRK2, CNTNAP3C, TRIM36, SYN2, NPIPB2, CYSRT1, NEFM, ABTB2, TMEM198, FSD2, PRRT4, INA, JARID2, AOC2, TRIM63, KCNB1, H3-7, DOCK3, MAPRE3, ZNF474, KITLG, FLRT3, OLFM2, HBEGF, ADPRHL1, TAS2R31, SYNPO2L, TULP3, ZNF491, HINFP, DUSP16, SPMIP1, TLR6, MYO5B, MSS51, SRP14, ARPP21, HAP1, TMEM38A, TGIF2-RAB5IF, DAGLB, RHOV, UNC45B, KLHL41, PSPH, NCAM1, SERPINB7, KRTAP4-9, PDK1, TTN, POU4F1, TBC1D13, ENOX1, CSRP3, CHD7, FUT2, HRC, RO60, PRICKLE1, SYT7, B3GALT1, DYSF, TRIM54, SMYD1, RUBCN, CCDC102B, CPLANE2, LDB3, MARCHF3, RABL6, MGAT4B, SYPL2, TMEFF2, CCDC146, ATXN7L3B, SMPDL3A, HTD2, GCNT2, AHNAK2, CMTM3, RPS10-NUDT3, BICDL1, VGLL4, FBXO10, POP1, DISP3, MEGF10, PCDHB6, FAM50B, DUSP5, ASPRV1, KRTAP4-7, TNMD, CLIC3, CELF1, LPGAT1, GPR176, PDZRN3, MAMLD1, CFH, KLHL40, DIRAS2, LRRC30, HIPK3, GPHRB, LMBRD2, ADAMTS17, ZNF578, AHCYL2, MPC1, LAMC2, POLR2J3, MYL11, TNNC2, CCDC149, EEF1AKMT4, TMEM64, SLC4A7, ACTC1, SSBP2, SEPTIN4, PGA5, CLDN5, ARPC3, VWA5A, ARHGAP9, RIMBP3C, CCDC69, TSPAN13, MRLN, CDK5R1, KDM6B, PRR4, NPTXR, ONECUT2, SPOCK1, AKAP19, AJM1, XAGE1B, ATG9B, CHAC1, HDAC9, PPP1R12B, MMP15, ZBTB18, FBXO16, SRPK3, MYOM1, RNF225, TAS2R19

Column: 41467_2023_44130_MOESM3_ESM.xlsx-Supplementary_Data_1-Unnamed_4
Caption: expression we performed RNA-seq followed by gene set enrichment analysis (GSEA) on RD and JR**1**  Supplementary Data 1–2
Genes (772): MFHAS1, ARID2, KRT8, MSANTD3-TMEFF1, MYADML2, PPM1L, STN1, MGAT4B, MYOM1, CASZ1, RAP2B, FRAS1, ARHGDIB, AMY2B, NNAT, UST, ZNF667, SLC15A2, PRRG2, RNF122, ZNG1A, FHIP1A, ZNF493, CHSY3, TAOK3, MYBPC1, MYOT, RHCE, GSTO2, SLC2A1, MYL11, ARHGAP28, PEAK1, TAF5, CTSG, PTGS1, ANKRD22, SLC1A4, GBP2, RAPGEF1, CYSLTR1, RAB15, APOBEC2, CBLN2, CACNA2D1, DCLK1, TLR9, SLC29A3, KCNB1, INSYN2A, STIM2, AP3S1, HECTD2, MYORG, CALM1, PARM1, AHCYL2, PAX2, SRPK2, HINFP, WIPF1, PPP1R12B, CIROZ, CRY2, ZNF292, ENOX1, CERK, EPHA7, ZNF516, CACFD1, ACTA1, ARHGAP18, FILIP1, CACUL1, CCDC90B, CCDC149, SPRR2D, CEP43, SMPDL3A, SYPL2, ACVR2A, GNG2, PHGDH, BCL7A, SPATS2, KLHL31, CCDC141, ACTC1, TTN, AGPAT5, IRX5, INHBE, LMBRD2, GVQW3, FGF9, MPZL3, PARP16, B3GALT2, POLR3G, AHNAK2, C19orf47, SCN1B, PDLIM3, GPR176, TXLNB, CSNK1E, ATXN7L3B, GPHRB, PHOSPHO2, MTF2, PICALM, GPSM2, HJV, MYL4, DDX18, SLC17A7, PDK1, SLC35D1, SYNRG, HOMER1, MTURN, DOT1L, GRK2, KCNJ6, SGCG, DACT1, PANK1, AKAP6, SERTAD2, BBC3, FUT8, COX6A2, MYO1D, MAP6D1, MMD, SYNPO2L, LEF1, EYA1, TMOD1, RXRG, AUTS2, AQR, GJD4, SMYD1, CEP85L, NPEPL1, SCN3B, TAS2R31, CCDC69, MEF2A, PPM1E, QTMAN, RAB40B, ULBP1, LOC105370092, BRAF, MYOM3, SORBS1, DUSP22, HSDL1, CELF1, EDRF1, SPRR2A, MC4R, ITGB8, PRDX6, TNNT2, EI24, CCDC54, MRAS, IPPK, ANKRD40, SIX1, SULT1A4, MPC1, MYH8, MTTP, SYBU, FSTL5, KHDRBS3, TIMP2, FAM171A2, TSPAN7, DYSF, ZNF251, DDIT4, PRAG1, ADPRHL1, HSPB3, EIF3L, SLC36A1, HIVEP2, CEACAM21, HRC, NHLH1, ATAT1, GRPEL2, BMAL1, FAM13A, AMZ2, FRG2, POU4F1, C4orf54, CORO2B, NFYA, ARHGAP24, RIMBP3C, LOC102724197, CHRNA1, ELAVL2, RWDD4, MOSPD1, RAB11FIP4, ENHO, MRLN, HERC3, TPPP, LOC105374355, CTDSPL, GPAT3, ARHGAP10, CDH7, STX12, TMEM121B, TJP2, DHRS7C, FLVCR2, UHMK1, SHISA2, FUT5, EPN1, PID1, PGBD3, VSIR, TUBE1, TNNI1, SSBP2, MSL3B, STAC3, C1orf216, MRPL48, TMEM108, PCMTD1, XAGE1A, CIART, NMRK2, MYOG, NCOA6, SGCD, CACNG1, ZNF418, ZNF106, NCAM1, ANTXR2, PGAM2, ZNF184, ST3GAL5, PDZRN3, FICD, RNF38, SERPINI1, CYP3A4, RBM24, FBXO32, PITX2, CAP2, TXNIP, MACO1, IP6K3, BCHE, AFTPH, EIF4EBP2, CDC42BPG, PTCH1, ZNF10, NEDD4L, UBE2D4, PITPNC1, LRRC30, KRTAP3-1, MEF2C, FOXO1, EYA3, MTSS1, SBK1, CSTA, GJA5, ZC3H12C, RTN4RL2, CYP1A1, MEX3B, VAV3, STOX2, NSUN5, SRP14, SORBS2, STYXL2, NXPH4, LPGAT1, FZD6, NT5C1A, TLE4, C2CD2L, SYT6, ATP2B1, TNRC6C, KDM3A, LIN7B, SLC6A9, LRRC8A, NEO1, TMEM183A, BICDL1, ASIC4, TMEM131, ASB8, JPH1, PLD6, IQCB1, RTL8A, SESN2, SLC40A1, MLLT3, KCNF1, FOXD4L1, LRRC39, MAGED4B, DHRS7, MT1F, KRTAP2-3, MORC4, JARID2, CHAC1, TULP3, ARHGEF3, ARPC3, ST6GALNAC5, SVBP, SRSF4, KRT40, ASNS, KLF5, FAM209A, TMOD2, GADD45G, SNCB, ZNF286A, RRAGD, FOXD4, ZNF571, TDRD1, PLCL2, EPHA2, CDKN1A, SEPTIN4, ABCC9, HEBP2, F2R, TNNC2, BGLAP, RIMS4, WIPF3, SYN2, CFL2, TEF, ZNF578, ASPRV1, SPSB4, MB, PPP3CC, ZNF17, PRR32, TPM2, FAM234B, ZNF488, PRADC1, MMP15, CYLD, ANKRD44, PACS2, SGPL1, OBSCN, AATF, ARX, FATE1, SLC8A3, PHLPP2, AKAP9, PEX11B, MXD4, ANK1, WDR20, CFAP61, SPOPL, ATF7IP, CDC14B, CEACAM19, NKAIN2, DICER1, RAB3A, OTUD1, GARS1, ELOA, MSTN, PDXP, ZNF616, NEURL1, ABTB2, FAM110B, TMEM268, C1orf226, PUM2, RNF14, NES, PGPEP1, NDRG1, SEL1L3, DDN, FGD6, EVI5L, SLC25A4, TET2, RELL1, TMCC2, HDAC9, MYO10, SYNE1, PRRG1, TRIM63, PHOSPHO2-KLHL23, AKAP1, SNPH, DNAJC12, SCFD1, RLF, SNAI2, HCFC2, ABLIM3, LZIC, PDE9A, MPP1, CYB5R1, DUSP16, ACSM3, PROB1, PAIP2B, FITM1, SPRR2F, IGFBP5, RABL6, PPP1R3B, ALDH5A1, ZNF274, MYH2, C11orf58, EAF2, FZD3, PDE4DIP, PRKAR2A, N4BP2L1, PGBD5, MYPN, WFS1, CXorf49B, CMTM3, FGF22, BCL2L11, FBXO25, CASQ2, CBFA2T3, SNRK, PTPRM, PRICKLE1, ACYP2, EIF4E2, DCBLD1, SMOC1, NEXN, FAM240B, RAB3IP, TBC1D13, CAMK2B, FBXO3, UBE3D, ANKRD50, EEF1AKMT4, KDM7A, GPATCH1, KIF1B, SOX6, KANSL1L, MAMLD1, CAMK2A, MAGI2, GPHRA, DGLUCY, PSPH, MME, KIAA1549, ZIC2, CACNA1S, SPMIP1, DEPTOR, SOHLH2, CIRSR, AOC3, DNMBP, MYO5B, PCDHB3, ZNF608, FERRY3, RAB12, FAM222B, MPRIP, AGAP1, ZFAND6, CCDC102B, NREP, FNDC5, ADD2, PER2, SIPA1L2, GLRX5, KLC2, TMEM158, RGS1, BEST3, NR3C2, FBXO10, RFX7, GPR39, ZNF280B, UXS1, MYBPH, POLR2J3, KCTD12, MYL1, CNOT6L, MVB12B, APBA2, BRD10, DUSP4, KLHL41, FGF13, ALK, ERBB3, PWWP3B, JAG2, PCTP, L3MBTL3, AMPD1, NRN1L, IGSF9B, MOXD1, PLEKHD1, TGFB2, CDYL, TIGD2, CBX1, TMEM38A, MDGA1, CAMK2N2, IGSF11, PIERCE2, MYOM2, ZSWIM3, LDB3, ZNF197, FCRLA, DENND2C, KIAA0232, ARHGAP9, NR6A1, EPB41L3, PBXIP1, AOC2, ACOT8, DYRK4, UNC45B, PTPN21, ACTN2, ESRRA, ARPP21, TSPAN13, ZNF491, ARK2C, C14orf132, KLHL40, MAPRE3, PTPN13, LMOD3, ENTPD1, PPP1R3F, ZBTB18, FGD4, TNFRSF10D, TNNT3, KALRN, MLLT1, ZCRB1, MYO7A, AJM1, TSC22D3, PRKG1, ARPC1A, LNPK, RADX, KLF2, ITGA6, RNF121, VSTM2L, TRIM54, DIRAS1, CDKN2D, VPS26B, RNF8, KCNS3, PGM1, CYP2E1, TMCC1, BCL2L1, TLR6, JPH2, CLIP4, URGCP-MRPS24, UBE2E3, STK38L, CD36, EPHB1, ONECUT2, FABP6, INA, CDK5R1, CAPN3, PPM1B, PCLO, PPP3R1, WSCD1, MYMK, FSD2, NCOA1, COX7C, ATOH7, SKA2, RSPH4A, ANKRD53, HCCS, DPYSL5, UBTD2, PAPPA2, RIPOR2, ADIPOR1, MYH3, CD300C, EPB41L4B, LMO7, ZNF583, GALNT10, ZNF474, C1orf105, MYOZ2, BRINP2, PVRIG, NABP2, NDUFAF4, CFH, SCG2, TRDN, ADORA2A, ANK3, ATP13A3, KDM4B, KLHL38, TTLL11, HIPK3, SATB1, DAAM1, EXOC6, SPOCK1, ZNF549, BIN1, SMIM5, STK35, RBFOX1, TTC36, AQP12B, ZIC1, PRKD1, RTN4R, MT1E, LYG1, ZNF594, NLK, MECP2, DPH6, SORCS1, RIMBP3B, IRGQ, SYNE3, SOCS7, HMBOX1, PALMD, ZNF234, ELMO1, CEP350, SEPTIN3, RIMBP3, PPP1R3C, INTS6L, ADORA1, NPTX1, PABPC1, ZNF260, PRDM2, CLCN5, ATPSCKMT, COMMD3, SYNJ2BP, LRIF1, SLC41A3, C10orf71, LPXN, HOXD8, LAPTM4A, GALNT4, EXPH5, ASS1, ZNF221, NCEH1, NPNT, BLCAP, MSS51, ANKH, CASTOR2, JPT1, LRRC14B, KDM6B, CAPN6, ABHD2, ISCU, CD53, SYNPO2, PGM5, YARS1, SESTD1, DCX, NEB, ENDOD1, CDRT4, CKM, CHD7, LCOR, ATXN1, HDAC5, RASL11A, AHR, DOP1A, SLC33A1, SSH2, XIRP2, LRTM2, ZNF385B, IL20RA, DEPP1, TNNI2, PCDHA2, FAM222A, KAT2B, FSCN2, SPRR2E, CALCRL, SRPK3

Column: 41467_2023_44130_MOESM3_ESM.xlsx-Supplementary_Data_1-Unnamed_8
Caption: expression we performed RNA-seq followed by gene set enrichment analysis (GSEA) on RD and JR**1**  Supplementary Data 1–2
Genes (2310): RING1, ARAP3, HMGA1, SBSPON, CCND1, GAA, ATP8B2, ATP5MC1, PPA2, ENKD1, FAH, EIF2B5, PDGFRL, YJU2, ELOVL6, SLC25A40, MID1IP1, RIPK2, FAM120A, RTN1, SERPING1, CLDN4, GUCY1A2, SCRN2, TRIM59, BID, ORAI2, ZNFX1, MCC, NSL1, SCCPDH, H3C13, H2AC17, AK6, ANGEL2, FDXR, SCN5A, NCAPH2, BHLHE40, H2AC14, VCP, MEST, CHRND, CNN1, LRRC49, TMEM165, PRTFDC1, ZC3H12A, MYH14, IL6ST, H4C4, NUDCD1, HEYL, TRANK1, HOXC11, HEMK1, WNT5A, QPCTL, PLCG2, THG1L, ARHGAP29, CD9, ATXN3, ZWINT, DCP1B, H1-5, WDR25, THEMIS2, TMEM123, MREG, MAP3K21, CCP110, COMTD1, DIAPH3, VAMP3, TSG101, UPF3A, NCSTN, GSTK1, RPS6KC1, OSBPL5, SOCS3, TAPBP, LIMD2, ACSL3, ERFE, COL4A1, SHKBP1, DCAF11, TMA16, MOSPD3, CRIP2, CNRIP1, ADAT1, SCN9A, DCXR, PBX2, REEP3, TNS1, MIEN1, ZDHHC1, STRA6, SNRPA1, LGALS1, PSMC5, GLIPR2, RHEBL1, YIPF6, EMILIN3, PRR5, PXMP2, H4C14, FZD1, MEGF9, BCAP29, CDH4, MALT1, ALAD, ZBTB12, SPCS3, MED25, ZNRF2, MLH1, APOC1, DNPEP, OLFML2A, SKAP2, MRPS18B, H1-2, GTSE1, TRIM47, CLINT1, APEH, THOC7, BBIP1, ITGB1, LDLR, ALX3, CACNA1H, SLC35F5, FTSJ1, NFATC2, AKNA, NHSL3, SGO2, RIGI, TTC38, SCARA3, DBT, PPM1M, TCEAL4, TROAP, MMP23B, ANPEP, ARSA, SREBF1, RAC3, PET100, CDK1, TCEA3, METTL26, SAMHD1, TRAPPC6A, MMP2, TREX1, IFIT5, ITPR3, CDC50A, GPR137C, APOBEC3B, H2AC11, H4C8, CPNE3, ALG12, PSME1, EDEM1, MKS1, JTB, GLA, PAOX, NOTUM, OAF, MAF1, HAUS7, DPYSL5, RFK, LEMD2, RAB24, EPB41L5, WEE1, SLC25A1, EDNRA, WDR18, THBD, LSM5, GRIK4, QARS1, POMGNT1, CARD10, CCDC8, WDR90, NPR2, EFHD1, UTP23, CPXM1, NQO1, MPHOSPH9, COL8A1, SARAF, TBXA2R, STAT1, MOB1A, PCSK1, H2AC20, NHERF2, MCL1, HFE, CELSR2, DPAGT1, VPS9D1, SCD5, ARHGAP4, MCM10, SH2B3, DBI, MOSPD2, BRCA1, IMMP1L, PRXL2A, IFIH1, FHOD1, H1-10, CRLF1, SAMD9, FIBP, YIF1A, PARP9, CHKB, RAB21, NAPG, TSPAN4, NUB1, NUSAP1, SPC25, FBXW5, FOXM1, TMEM135, ANKRD6, WAC, TGFBI, RXRG, ABHD14B, DPYSL2, PRPS2, DNAJB1, PSME3, PDP2, BCKDHB, PLEKHA2, CRYZ, TPX2, PRELID3B, MCM5, LRR1, CDX2, SUCLG2, ANGPT2, ZBTB32, IGFN1, KAT8, EFR3B, THOC6, THBS3, ODF2, MFSD1, PPARA, NHLRC2, SPATS2L, JAZF1, SKIL, ANKRD37, USP1, ZNF446, SH3KBP1, STX10, HMBS, RAI14, FAR2, GCLM, MEX3D, ITGA7, ZNF93, COPS7A, SNAPC3, ARHGAP8, AIP, CIAO2B, EDN3, CHTF18, AHSA1, HTR2B, TIE1, LPCAT4, IFNGR2, C5orf22, CEP128, FLT3LG, KIF14, DUSP9, HNRNPA1, CKMT1A, NPAS2, TASOR2, RAD18, NSD1, WWC3, CDH11, LYN, KBTBD2, TMTC1, GLT8D2, CDK10, PPIE, MICOS13, POLR1F, SRR, RPL34, TUBA1B, MCAM, MRPS28, TACC3, USP18, WNT3, MAN1A1, HSF4, H2BC18, HPRT1, LARS1, RTCA, MAP4K4, FLNB, HRH2, GUSB, COL26A1, FOS, DDAH2, C1orf21, H2BC26, SMAD7, PDPN, H2BC5, NRSN2, FAM156B, NRM, TMEM263, CYP27A1, SAPCD2, NHP2, GFRA1, PIM1, PAQR4, MAGED2, GTF2H2, PDLIM7, STAC2, TRAF7, HBP1, HAUS2, LIFR, BLVRB, IFITM2, RUMY2, HROB, CMAS, SLC71A2, RFX2, TMEM35B, STX2, LAMB1, RARG, GMFB, SOX9, NANOS3, UNC93B1, FKBP8, NUCLEOLIN, RMDN1, GPR161, KIF20B, KDSR, ID3, DPY19L4, HOXB2, LSS, HLA-C, RHOQ, PCDHGC3, MED11, H2BC12, ADD3, NFIB, FBLN1, TCERG1, ANGPTL2, S100A3, PACSIN3, FUT1, NBL1, DHCR7, LSM11, GINS1, IFT43, HMMR, CHRNA5, EGFL7, MYOF, IDNK, WASHC5, PRKCD, SMDT1, GBGT1, PKN3, FERMT2, PIH1D1, DSG2, SULF2, DHRS11, CD151, MARCHF9, PTRH1, PIGQ, PRXL2B, GTPBP3, CMTR1, IER3, ARAP1, SDR39U1, MCTS1, ITGB3, SEPTIN7, HERC6, HOXA10, MGST2, AKTIP, CCDC57, IDH1, ACACA, KIF22, GATA2, TMEM178A, ANKRD52, HAUS4, NELFE, DARS2, INSIG1, ABCG1, GALK1, MSI1, H2AC18, ARPP19, RNPEPL1, GTF2F1, CHAF1B, ACADS, ANAPC1, ABCB6, CLK2, S100A10, RECQL, CDKN2C, VMO1, NR1H3, TMEM256, ERCC1, CYRIB, MPST, ADAMTS12, SRGAP2B, NAB2, KNOP1, MIS18BP1, RNF138, FADD, CYP2W1, SPACA6, CST3, AIDA, GYG2, INTS8, CYB561D2, EIF3J, CAD, AMOTL1, EDN1, H3C15, CSRNP1, MFN1, B4GALT1, NR2C2AP, TNF, IGFBP2, SIGIRR, FANCI, ZCCHC9, CLMB, BACC1, GCC2, NNT, CLASRP, ZBTB33, GPS2, ZCCHC12, PERP, SAP25, IDH2, HIVEP3, AP1S2, POLR2G, H2BC7, STRN, PCED1A, SPP1, OAS1, LRRC75B, CORO1B, KIF23, PMEPA1, RPA3, H2BC15, LTBP3, INAFM1, WNT5B, RMI1, IKBIP, HACL2, ABHD3, HSD17B12, CMC4, SMIM1, BBS1, ARHGEF25, HAUS6, RDH14, XPC, FYN, SPACA9, TMEM141, TIMM8B, MIXL1, ABHD16B, SLC39A13, B3GNT9, ZNF770, FXYD5, BCKDK, GLRX3, IPO9, CPT1B, AGBL5, SPART, RPL10A, RADX, CDO1, TCIRG1, EXOC4, BBS2, SLC12A4, GNL3L, FDFT1, GRK5, RPP25L, MX2, NUP210, MYOC, CAPNS1, ZC3HAV1L, RAMP2, CDK5RAP3, POLA2, GLTP, ASPSCR1, FASN, FAM107B, ITPRIPL2, BASP1, IQCK, TOX2, MADD, ABTB3, SPEF2, TAPT1, STK11IP, SLC29A2, MTG1, H3C8, FTL, CTDSP1, ARHGAP11A, SLC37A4, PODXL, RNASEH2C, BABAM1, TTF2, LOXL2, IL7R, MAGEB2, SCUBE3, ANKLE1, H4C2, FLT1, LRRC59, SLC38A10, LRRC4B, GAS7, IGBP1, ROBO1, POLD1, TCP11L1, DRG2, MPV17, TPCN1, DNMT3B, BUD13, APOE, RPUSD3, NSD2, SAPCD1, ZMYM3, STING1, FBXO27, PPP4R3B, RHNO1, PTGER4, PAPSS2, GTPBP2, SVIL, PXDC1, DDX28, SPC24, NQO2, LURAP1L, FMR1, SLC67A1, DDAH1, RGS5, BORCS7, AASS, TACC1, HES4, CPNE1, SPTLC1, WDR19, DAXX, PRH1, NPDC1, CENPS, HEATR6, ACSS2, ASL, ENAH, REX1BD, LIF, SPATA6, MDK, ASAP3, MGAT3, GTSF1, SMPX, LOC102723407, SLC2A13, GCA, SNTB2, FXYD6, TENT4A, ATRAID, MBLAC2, H1-3, AKAP12, CDK18, RCN3, HELLS, MGMT, PNMA1, GDF15, SPAG7, KCNN4, TMC6, SCAMP1, HASPIN, PLD2, ZNF619, H1-6, PYROXD2, HMG20B, BAG3, GINS2, TCF21, ATAD5, SOD1, H3C10, ACP6, H2AC13, YY1, RANBP3L, UCP2, PIEZO1, USP22, PARVB, CBFB, MASTL, ACSF3, FABP5, STRN3, GSDMD, MLPH, FMNL3, IRAK1BP1, AMH, EDF1, PHPT1, FARP1, PRKAR1A, NR4A1, TAGLN, SYNC, STK39, MYL6B, ISG20, MAPK3, HRH1, UBE2E2, APOL1, SNAPIN, PTGES, SUZ12, CD164, PRICKLE3, NME3, ATOH8, TRIM26, USP21, MELK, TPMT, NBEAL2, PCOLCE, SHMT2, CA2, VASH1, RHBDF2, PEX19, COL4A2, NFKBIA, ADSL, PYCR2, DAB2, PKIG, SERAC1, HERC5, SNX27, VCAN, IRF2BP1, PTGIR, CDAN1, RMI2, USE1, B9D1, FAHD2B, HNRNPA1L2, LRRC45, LSM6, TIMMDC1, TMTC4, SLC2A4RG, PGAP2, PBX3, TNFRSF8, CYB5B, ARHGAP11B, GAL, SMN1, CENPM, SLC35F6, TMEM54, SMC1A, NCK1, TLN1, PPOX, HMGB3, NPM3, SSC5D, STK33, ACAP2, ACTN4, SHFL, MICAL1, SUMF1, TYSND1, MPDU1, H4C1, MFF, CAMKK1, H3C4, GNG12, FBLN2, ID2, IFT22, TMSB4X, ENOPH1, TMCO4, NUCKS1, CNTNAP1, ROCK2, H3C1, CHEK2, RXRB, RANGRF, CENPN, HDIP1, H4C12, TBX2, MVD, H2BC13, SH3BGRL, RIN1, SLC39A4, NUP35, MLEC, RNF13, ATP1A1, ZNF688, OBSL1, PNPLA6, TNFRSF21, MRPL58, NOL12, IRAK3, ETS2, KCTD15, VARS1, COL2A1, TLK1, IGFBP5, MPI, FMNL1, A4GALT, IGFBP4, TUBG1, OASL, CTHRC1, SMIM30, ACVRL1, FAABTP, TCEA2, ACY1, HPS3, BRCC3, IFT20, IL27RA, MSL1, DAZAP2, KIF7, ABTB1, ARL1, DHPS, CRMP1, WDR35, KCNJ3, MBTPS1, DHRS1, IRS4, OXCT1, CDCA7L, CDKN3, UHRF1, DDX60, C8orf34, XBP1, PRKCQ, URM1, DYNLT1, FADS2, SGPP1, ACAA2, TTC28, CTNNA1, ATF3, IGFBP6, MAPK15, ATP5IF1, AGRN, CENPX, LRRC8D, KREMEN1, H2BC8, HOXA6, PHLDB1, TMEM231, RRAS, H2AC12, NXT1, ZFHX3, CHTF8, CD99, PCSK1N, ANXA7, ARL2, TBC1D22A, TRIOBP, ROBO4, FADS1, CRTAP, CTAG1A, VPS16, PPIL1, MCM8, NR1D2, ETV4, METTL3, RSAD2, TRIL, ISL1, RBX1, ECI1, FLOT1, FANCC, C8orf82, PPP1R35, RBMS3, CD81, ISCA1, HAUS5, SUMO3, KNTC1, SMARCAL1, PMF1-BGLAP, RAB23, DDX39A, FAM20C, SCARB1, NOTCH3, H2AC7, H1-0, HELZ2, ATP5F1D, CYP1B1, COL5A3, GOLGA8B, CCL5, ADAM19, TMBIM1, ENO2, MCM3, LTBP4, ITGA1, PLCB3, PHF6, ADAMTSL4, NPTX1, TIMP1, WDR54, ZNF730, SH3GLB2, KCNK5, GSTP1, DUT, GLUL, CCNG1, OAS3, ADCY7, RFTN1, SEL1L3, DIP2A, ELK3, PLPP2, RAB33B, TMBIM4, RASSF5, VPS28, HS2ST1, DDIAS, RND1, CNPY4, LGALS12, ATP5F1C, CNPY3, RNF141, SLC6A8, IFIT1, RASIP1, PPP1R26, TNFRSF6B, PROM1, ESYT1, WDR36, ATPAF1, BMAL2, PTBP1, TCTN1, TTC8, SQLE, PTN, DORIP1, GPR3, PI4KA, GINS3, KAZALD1, CBR3, NIBAN1, DUS1L, CNIH4, TMEM60, SP1, TUBA3E, UBL3, SPSB2, WLS, COASY, SLC39A1, CDK2AP2, S100A4, UNC50, SELENOP, LIMCH1, SYNM, SH3RF3, SAT1, DPH1, H2BC10, TMEM167A, CCN3, GCH1, TMEM87B, RNF26, MCRIP1, ID1, BGN, MRPL24, MARCKSL1, UCKL1, ITGA3, TM7SF2, LAMTOR2, MRPS27, GABARAPL1, RGL2, SLC39A10, LYPD6B, MKNK1, MYMX, P3H3, ENTPD7, DMD, MVK, HGH1, RCOR2, ABHD14A, CERCAM, ERLIN1, APOL3, GSN, EBF4, DDX59, CBS, IFT80, SMAD6, SEPTIN10, EGR1, SLC8B1, CD46, SF3B5, MED10, ERCC4, PLEKHG2, TIMP3, PYGL, FAM86B2, TRIP13, PAPOLA, DAAM2, TRPT1, IRF9, RNF34, TAF1B, HMX1, IGDCC4, SPATA20, ANKRD49, SRSF7, FKBP3, PTEN, CTSS, SHC4, PAX7, SAMD9L, RPS6KB2, HIBADH, MACROH2A2, ZFP36, H4C11, TAMALIN, LMAN2, UXT, RTF1, SLX1A, COPG2, C1orf54, VDAC1, IDI1, BTBD1, TICRR, HYKK, DNAJC18, NR2F6, GAGE13, NID1, SLAIN2, GORASP1, MRPS7, FADS3, POLR3GL, NOL7, MBOAT1, S100A16, QSOX2, ANXA11, IFNL1, HSPH1, MARCKS, ADIRF, CEACAM1, DSP, ASH2L, ECI2, NAA38, DUSP1, ZNF395, GDE1, LOXL4, JMJD8, RBBP7, MFAP4, PMAIP1, NOL3, TASOR, PIGBOS1, SNRPA, HIRIP3, ZNF580, H4C15, SCOC, VMA21, ITGB5, ARHGEF17, SGSM2, CDC42EP5, SCAMP4, PCNA, LARP6, SUSD1, ZNF367, SHC2, RPL27A, TK1, P2RX4, DPYD, TINF2, TIPRL, HMGCR, TST, GALE, MTX3, COL9A2, TMEM243, PRR11, SMPD2, PCGF2, TMX2, EVA1B, TYW3, ZC3H7A, GPR108, KATNB1, PLTP, COMMD2, KATNA1, SPARC, BARX1, KLF13, ASB3, SULF1, UCK1, MTPN, CITED1, TRIM65, LTBP2, STEAP1B, PHTF1, PRAC1, ARHGAP19, INPP5A, NIPSNAP3A, MYBL2, RSPH3, NYNRIN, DKK2, H2AC21, DDX52, SARS2, TMPO, COMMD8, C1QL1, TMEM237, FUZ, TMEM119, HSPBP1, WFDC1, TYMS, CTNNAL1, SNRPD3, PLCXD1, RP2, RAB22A, DVL2, FGFBP3, HDAC6, MRC2, PSMD10, GNS, TEDC1, MCUB, TNS2, TSR2, CD44, CYP51A1, POLR2I, PCYT1B, ABCB8, DHFR, BLOC1S1, SECISBP2, USP6NL, ITGB3BP, AHCYL1, FOXRED1, ZNF853, LSP1, HMGB2, H4C3, GSDME, APPBP2, CCT6A, DHRS3, RCC2, HOXA5, PDHB, MMP17, PRPSAP1, STAMBP, H3C2, EIF1AX, SH2D3A, PPM1K, CHRAC1, CSE1L, TGFBR3, SPCS1, KISS1, WDR13, RUSF1, STX8, TNRC18, TGFBR1, XRCC1, OCEL1, MSH5, TRIM8, FAM174A, NACAD, ERCC2, EFEMP2, MRPS17, MDM2, ALDH3A2, DDT, UBA7, SMIM29, IREB2, ADGRE5, TMEM41B, PALLD, PTPRN, COL5A1, SH2D3C, PRKD2, RPL36AL, METAP2, GALNS, DKK3, CA11, ATP6V0A2, PCIF1, DOK1, MAGED1, CCDC59, HAX1, CFD, XRCC3, LHPP, IQGAP3, COL27A1, NDST1, TOR1AIP2, HES1, SUPT3H, KCNQ5, YWHAE, MCM6, OSBPL1A, AAAS, SSBP4, PPP1R3D, FECH, IQGAP1, PRR3, PABIR2, TMEM67, KCNC4, GANAB, COMMD4, CHMP4A, NPTX2, CCDC3, UNK, MARS1, RFC4, PAK2, RLIM, SSH3, THY1, IRF2BPL, SPOCK2, NT5C, TMEM59L, PRMT3, HINT2, MSN, APRT, APLN, LRP5, BMI1, SCD, FBN2, FAM120AOS, SGCA, HDDC2, DMKN, MB21D2, ANLN, RNF145, CAPZB, SERPINE1, MAN2B1, BCAM, ZDHHC9, HIP1R, MEX3C, SCHIP1, H2AC15, NAA15, POLD2, DENND5A, ODAD2, PIR, DLGAP5, LAMA4, CGNL1, DBF4B, COX17, FCGRT, WSB1, OAS2, H3C11, CAPZA1, E2F1, TMOD3, TOP2A, DNAJB14, AKR7A2, SOX4, FAM169A, FIRRM, CYFIP2, SRGAP2C, COQ8A, AIFM2, RAPGEF5, KIF2A, ATP9A, RRM2, RFT1, CMPK2, H2BC11, FBXO4, PLAAT4, KAZN, SFXN2, HSPG2, ST3GAL4, PPP2R3B, NFKBIZ, SMCO4, RHOF, BATF3, ACAT2, UBLCP1, ZBED1, IKBKB, SAMD11, ALDH16A1, SLC12A2, OSBPL10, HSD17B7, TBC1D5, TMEM70, GPSM3, OSGEPL1, C2CD5, PTER, KIF5C, GPC3, SERPINF1, C2CD2, RAD54L, UGDH, YAP1, GPR50, NAGA, PITX3, LDAF1, CYTH3, GTPBP6, SLC30A6, MED30, GGH, SV2A, ARHGEF26, LFNG, NHSL2, RPL24, IKBKE, FAM89A, CDC25B, PMF1, SORBS3, PPARG, FIZ1, HTRA3, PAFAH1B2, ESPL1, PSME4, COL6A1, FHL3, LOC102724023, COL6A3, LARGE2, ADGRA2, DNPH1, PHB2, KCNQ4, ANP32E, KLHL42, MMGT1, PLCD1, H3C12, SPRY1, KANK2, RASA4B, ITPRIPL1, H2BC21, RABGGTA, SCMH1, CKS1B, DOCK1, P3H4, SGSM3, AFAP1, PHKB, TDRD7, WIPI1, DISC1, GSKIP, GNG4, MRGPRF, BMPR2, RNF207, IRF1, H2AC25, NADK2, SLC16A3, COA1, RSAD1, LHFPL2, HIC1, PSMD14, EHBP1L1, FAM111B, VSIG10, PRRT1, FUBP1, FNDC4, RBL2, SIKE1, COG3, GINS4, RASA4, SPAG16, GPBAR1, ACADVL, SPARCL1, POGLUT3, FUCA2, ANKLE2, MAF, GSTZ1, PAN2, H2BC3, PTPRK, DTX3L, CD82, CDC42EP4, ANKRD33B, ZC3H7B, TCN2, SAMTOR, SERBP1, KIF11, VANGL1, MTMR4, FANCE, FAM114A1, NAPRT, BICC1, PIGP, LGR5, B3GALNT1, H2BC6, SERINC5, RYBP, BLVRA, OSBPL11, R3HDM4, SRRD, PPP5C, ANAPC15, RASL10B, NCAPG2, COMT, LRATD2, SC5D, MDP1, SRRM1, FNDC3A, SLIT2, GMPR2, LOXL3, NR4A2, RDH10, NFIC, FAM86B1, MAFF, ROBO3, AMOT, ADO, SPAG5, COL9A3, H2AB1, LAMTOR4, CLIC4, SLC66A3, SNCG, LDLRAD2, GHDC, ANTXR1, IQGAP2, PIGX, PRRX2, PCCB, MAPK9, MAPRE2, ZNF511, DPP7, EXOSC10, SHISA4, L1CAM, DEPDC1, MIA3, BRIP1, SRPX2, PWP2, DZIP1L, H3C7, SLC4A11, LYPD6, ALX4, CNOT6, CENPW, RFNG, DENND2A, PGAP3, DENND11, DDX42, HMGCS1, MLLT11, NIF3L1, TMEM245, ARL6IP4, CNN3, PLBD1, H2BC14, GIPC3, NDC80, TAGLN2, IARS2, ADAMTS7, PFAS, TRIM5, MYL9, CYBRD1, FAM111A, HEXD, RPL12, EIF5, MRNIP, IFIT3, DDX1, NPTN, SMTNL2, SYT17, ZFPL1, HTRA1, H3C3, BST2, SVIP, XAGE1A, VRK1, JADE1, WARS1, PCDHAC2, AZIN1, ABHD4, PRICKLE4, GRIPAP1, TRAM1, MED9, DHCR24, TCF19, APOL6, PLEKHH2, CSNK1D, SNRPE, SLC2A10, ESYT2, CPAP, SEPTIN8, ZNF738, LAMA5, GSTM4, FLT4, ETNK2, STAG2, KCNJ15, C1orf35, CAST, MCM4, SPAG9, DENND3, EMP3, FAM171A1, TPPP3, RBMS1, SMG9, PARP14, NXPE3, DTX3, DNM1, SLC38A7, CXXC4, HAUS8, RAD23A, STX6, TTC32, TAFAZZIN, DXO, POLD3, KBTBD6, TFCP2, TYRO3, PSMB4, TMEM185B, DDOST, IMPA2, GJA1, PGGHG, PLSCR1, TBC1D2B, GALNT15, TMEM94, HAGH, PARP10, CYBA, UMAD1, CTPS2, PKD2, KIF18B, DHRS4, FDPS, BCOR, UROD, RAB42, TRADD, PAPPA, H2AC6, APPL2, H2BC17, CDRT4, DPY19L1, IMPDH2, ENOSF1, GPR180, LSM3, COL1A1, LMF1, SMC4, SDHB, CISD3, PPP2R5D, ISYNA1, RPL15, PTRHD1, PCGF5, PRPS1, GAS2, GLT8D1, CKMT1B, PASK, H4C5, POMT2, BTG3, BANF1, SALL1, TALDO1, NBR1, RNASEH2A, ARAF, KPNB1, H2AC16, BCL11A, PLAT, IFITM3, SMC3, IFITM1, STYX, MRPL49, CENPE, ZNF724, SAR1A, POLA1, RDX, ZNF711, HS6ST2, NKAIN4, ST3GAL2, CHST14, SLC44A1, LY6E, MED12, KLF4, SLK, TMCO6, ASPM, VCL, NDRG2, LRRC57, TPM4, FGFR4, ENO3, ABHD11, FSTL1, TIMM17A, RUVBL1, COCH, NPPC, ATP5MGL, SPATA2L, PLEKHA4, HOXA3, SKP2, RPS6KA4, PNKP, PIGO, GAREM2, HAAO, TMEM143, NASP, JMJD7, RAB39A, PTPRCAP, NR3C1, NECAP2, WWTR1, SMARCAD1, IFI44, OSMR, MXRA7, GOLGA4, EPDR1, EEF1AKMT2, NTAQ1, TM9SF3, CPNE7, NGEF, WDR83OS, WDR11, FEM1B, DNASE1L1, CXCL1, ETS1, PLA2G3, COG5, NUP155, RAB31, COQ2, RSRC1, ME1, HLA-DMA, XPO1, FYTTD1, JUNB, UBXN6, PSMB10, QTRT1, CSTPP1, SPCS2, EARS2, MTBP, EDEM3, CENPI, RTKN, MDFI, STAT2, ZNF362, NDN, TRMT61B, FKBP10, GAGE1, CYREN, DENND10, LAMB2, ASPHD2, TRAF3, RTL6, PNRC2, MRPS34, MTA3, CLMP, CUEDC1, SPTLC2, S100A6, MPG, TMED5, FLI1, CDT1, CRIM1, MAGT1, PLXND1, FGF2, OPA1, RGCC, H2BC1, POLE2, ATF6B, HMGB1, USP46, NUPR1, PIGF, PSMC3IP, MXD3, GRB10, IRF7, SLC27A1, TRIAP1, ATP13A1, RPL39L, PFKP, NCAPH, H4C9, CCDC80, PRKCSH, ARHGEF40, NUF2, E2F5, EHMT2, MELTF, H2AC1, COL6A2, CNOT11, LTBP1, PHC1, SHMT1, NUDT22, TTK, PALM3, EMB, AEBP1, WBP4, XPO7, PDZD11, RNF181, CTDSP2, FUOM, PARPBP, GABPA, EME1, H1-4, RFXANK, MYO1C, HMGCL, TFRC, ARSI, H4C13, CEP112, ATL3, PFKL, GSTA4, SP8, DRC10, TRAF5, MTFR2, NSMCE4A, GALT, NRGN, DYNC2I2, FAHD2A, NRN1, BEX1, SH3BP1, IL32, MDH1, NMT2, HBS1L, MVB12A, ASMTL, RAB4B, YEATS4, ACTR1B, RIMOC1, INAVA, NID2, SMO, PATZ1, RRM1, TRMT2A, CHMP6, FOXF2, CWF19L1, IL10RB, PALM, SLC25A32, LACTB2, ATF4, NUCB1, ZBED6, DHRS4L2, CUTA, ITGA9, PI4K2B, MAN2C1, PKMYT1, MARVELD1, TRIP10, TERF1, RB1, RNASEH2B, TRAP1, CENPK, RPS6, ADAMTS10, FKRP, DCAF7, FZD4, GATAD1, CENPH, TCF25, SMYD2, ARL6IP6, AKT1, SMIM14, APIP, HRCT1, MYO9B, TMEM160, SPOP, PPDPF, IKBKG, MUTYH, TENT5A, SUMF2, DCHS1, VPS51, SULT1A1, BIRC5, MACROD1, H2AC8, EMP1, VBP1, HLA-B, H3C6, ADPRS, ATG4C, USP38, ATP11C, MAD2L1, CUTC, TGFB1I1, ZNF689, UBE2L6, HNRNPAB, CHM, H2BC4, CELSR1, DARS1, FTH1, TLCD3A, RTEL1, IL6, DAG1, PAWR, LITAF, DCAF15, SLC35E4, LMO4, INF2, RAB13, CHCHD10, ARHGEF1, TUBGCP3, ANAPC7, FOSB, SPIN4, PRDM11, HOXA2, MIS18A, TOM1L1, DALRD3, ITM2C, HSBP1, LEPROT, RANGAP1, IGSF8, PRKAG1, KTN1, IFIT2, FANCD2, COL25A1, COL5A2, ARPC1B, ZSCAN5A, SLC44A2, ORC3, DSCC1, MAT2B, PRR5L, LIG1, GLI2, MEGF6, SUV39H2, BMP7, RHPN2, HOXB3, NXN, DNAJC19, RPL36A, LLGL1, ZNF219, DERA, KDM4D, COL18A1, CEP55, TNPO2, MED14, NCBP2, BEX3, PRC1, CIT, CEBPG, LMF2, ESD, ECHDC1, PRIM1, UNC5B, METTL25, KLF10, SRI, NFATC1, PACS1, KIF20A, RAD51, PIF1, MZT2A, STAT6, CDK2, BOLA2B, NINL, CCL2, PRSS23, TLL2, HSD17B11, IDH3G, PPL, POC1B, PSIP1, NIBAN2, ATM, BUB1, H2AC4, PLAUR, SHPK, GPAA1, CDK16, CREG2, VRK2, PARP1, BEX4, GPR137B, COL15A1, EXOC2, LRRC20, OCLN, AGER, SCN3A, FHL1, HLA-A, AGTRAP, CDC20, CYSTM1, DHX32, NAGLU, TP53I13, BLTP3B, TPP1, MAGED4B, CNDP2, ADAP1, TOMM6, CBX4, PITPNM1, NADSYN1, DNMT1, SERPINB6, BLMH, PYROXD1, RPL10, MRE11, YIPF3, DGKA, ZNF467, SERP1, ERF, B3GNT2, SMAD4, NECTIN2, GINM1, PLEKHF1, KIAA1217, CALD1, OXER1, STARD8, TUBB2B, MMAB, TONSL, FANCG, PJA2, IFT56, HMGN2, USP11, IL11RA, HYI, CDK9, SREBF2, SF1, CDC45, PTOV1, STARD4, RGS19, PLS3, NCF2, BCL7C, KLHL5, ZIC3, DHX58, KLHDC8B, IER2, BBS4, POP5, CDC6, CHPT1, SEPTIN6, CCN2, TMEM147, JUND, ZFP36L2, BLOC1S5, NTN1, GMPPB, AASDHPPT, PCLAF, SHARPIN, GART, FAM199X, CDCA3, TEK, CPD, ADPGK, PLK4, MCOLN1, BOC, ARRB2, BBX, NDE1, ADIPOR2, SHTN1, EIF2D, ARPIN, TZMP1, CENPA, RAD1, CHCHD5, SELENOH, G6PC3, SGSH, LRP10, GOLGA8A, LSM4, ILK, ACTMAP, CAPG, CCN1, IFRD2, RPP38, ISG15, RCCD1, ZCCHC24, MSMO1, CSRP1, SLC49A4, USP5, LPCAT3, LMO2, TAC3, RFC2, TAF8, SRSF2, ZC3HAV1, ALKBH6, VEGFB, S1PR5, MGLL, ARMC9, SMC2, CMPK1, C2CD4C, SLC50A1, ATXN10, SMARCA1, FAXDC2, RNF144A, PLK2, ADCY3, NFIX, SMS, TOMM5, MCRS1, CIB1, ERG28, SAMD4A, TMEM97, DAP, HSD3B7, MOSMO, PIGN, FLNA, ATP5MC2, KIF15, IFFO2, TGFB1, FLII, ADAM23, G6PD, TTC31, SFI1, NR2F2, IFI6, YDJC, U2AF1L4, SELENON, RASGRF2, ENG, H2BC9, RECQL4, TIMELESS
